Gene lists read by software from the paper's tables and supplementary files (Rummagene). Names were converted to human gene symbols, whatever the organism studied; row order is not kept.

Genes (5): C12orf57, C6, C7, C9, SUPT20H
Column: peerj-13-19256-s004.pdf-12-Unnamed_0

Genes (5): C2, C3, C4A, C5, C6
Column: peerj-13-19256-s005.pdf-5-No

Paper: PMC11984468
